Paper: PMC12521053
Gene lists read by software from the paper's tables and supplementary files (Rummagene). Names were converted to human gene symbols, whatever the organism studied; row order is not kept.

Column: PSP4-14-1715-s001.docx-2-Enzyme_Transporter_Binding_partner
Genes (6): SLCO1B3, EDNRB, CYP2C9, CYP3A4, SLCO1B1, EDNRA
